Paper: PMC11546912
Source: Rummagene, which extracts columns of genes from supplementary tables. Genes are given as human symbols even where the study used another organism, and not in the table's order.

Column: ijms-25-11803.nxml-Table_4-Gene
Genes (5): ACAN, ADAMTS4, GAPDH, MMP3, NOG
